Paper: PMC11430493
Source: Rummagene, which extracts columns of genes from supplementary tables. Genes are given as human symbols even where the study used another organism, and not in the table's order.

Column: cells-13-01533.nxml-Table_1-Gene
Genes (10): MMP9, LDHB, B2M, MMP2, EGFR, LDHA, DNMBP, HBEGF, SRC, RPS13
